Paper: PMC8275381
Source: Rummagene, which extracts columns of genes from supplementary tables. Genes are given as human symbols even where the study used another organism, and not in the table's order.

Column: BMRI2021-4770792.nxml--Gene_symbol
Caption: the miRanda algorithm, the target miRNAs of the top 5 up- and downregulated circRNAs (**Table 2**)  Top 5 upregulated and downregulated circRNAs in glucose deprivation-induced degenerative NP cellsSTC2PDE1CIL34HDAC9FAM65BANGPTL4
Genes (6): RIPOR2, HDAC9, ANGPTL4, PDE1C, STC2, IL34
